Source: Rummagene, which extracts columns of genes from supplementary tables. Genes are given as human symbols even where the study used another organism, and not in the table's order.

Genes (8): MYH7 MYH6 TBX20 ACTC1 HAND1 NKX2-5 TBX5 MYBPC3
Column: JAH3-14-e039177.nxml-Table_3-Accession

Paper: PMC12132622
